Paper: PMC8663554
Gene lists read by software from the paper's tables and supplementary files (Rummagene). Names were converted to human gene symbols, whatever the organism studied; row order is not kept.

Column: jciinsight-6-148382-s148.xlsx-Peptide_counts-Supplement_table_1a
Caption: Supplemental table 1
Genes (504): FERMT3 PDGFRB SLC29A1 AFM STOM ARPC1B GLIPR2 RPL18A ILK VNN1 LUM HBB DYNC1H1 VCAM1 FST RAB1A DCN PLEK HTRA1 TUBB4B LAMA5 GPC1 YWHAQ TUBB1 PRG4 F13B NES IST1 PLTP MRGPRF HSPD1 SOD1 CKB NID1 PCDHGC3 NTN4 MGP GNAS PARVA ITGA5 VAMP3 ST13 FHL2 VAT1 C4A MMP14 H2AC20 PF4 VIM LDHB ESM1 RPS3A BMP1 LRP1 KRT14 ITGB1 SLC16A1 MMP2 SERPINA10 COL5A2 FERMT2 ACTN1 TFRC ZYX VCL CAVIN1 LOXL1 SERPINA5 GDI2 PTN ANXA11 IDH1 CALD1 TUBB CCT8 LDHA IGF2R RPLP2 HSP90AA1 SERPINA6 RPL7 SERPING1 FN1 CD5L RPS27A SERPINE1 PPP2R1A RPS8 SYPL1 PDCD6IP DSP SH3BGRL3 EIF5A HGFAC BASP1 ACTR1A FGA APOH CTNND1 GPC4 AMBP TGFB1I1 C4BPA PRDX2 CLIC4 FMOD THBS2 LPP SLC1A5 H2BC18 C1QBP EIF4A1 CD44 AGT CD14 NME2 CAPNS1 EDIL3 TLN1 SEMA3C MVP SLC3A2 BANF1 YWHAZ CCT6A CFL1 F2 IGFBP4 DDAH2 WARS1 GC MARCKS FSCN1 RPS2 KRT19 ESYT1 RPSA TNC C9 EHD1 MYO1B THBS4 IGFBP6 MYADM LAMA4 SMOC1 RPLP0 ACTR2 FLNB KPNB1 RAB7A KRT3 C3 KRT24 EEF2 VDAC2 CTTN CFL2 APOA1 EZR LCAT F9 MYH9 PGK1 GNB2 RAP2C KRT75 BGN ATP5F1A ENG COL5A1 MYL12B RAB11A SERPINC1 RCN1 ACTR3 RPL4 MYO1D DCTN2 NAP1L4 APOE C1S CORO1C ACTN4 SERPINF2 RPL30 HRG YWHAG APOA4 A1BG SHBG CLTA NACA TKT ITGA1 ADIPOQ CAP1 FBLN2 ITGB3 VCAN NID2 PDCD6 VASP ABCB1 ORM1 TPM1 YWHAB CDC42 CHMP4B MBL2 EFEMP1 AHSG SPARC CSPG4 APOB THY1 CCT3 CPB2 SERBP1 H1-2 PHGDH COL6A2 CHMP5 CFH TG OLFML2B PSMA2 YWHAE KRT83 KRT31 RAP1B KRT5 TINAGL1 RPL14 COL1A1 ATP2B4 HSPA8 LGALS3 BSG ACTC1 PLS3 PDIA6 TPI1 VTN APOC2 LAMB2 APOC3 MYO1C PLAUR C8B ITIH3 PC TCN2 APOM ARF1 AFP ANXA7 C5 ADAMTSL4 MSN FLNA IQGAP1 GNB1 LGALS1 TALDO1 LOXL2 PSMA5 LOXL3 HSPB1 PCOLCE TPM4 CAND1 CAPZA1 NOTCH2 DSTN EEF1D ALCAM SDCBP TAGLN2 GJA1 TAGLN EPB41L2 COMP CTH PSMB2 MYL6 PKM PSMA7 IGFBP2 ATP5F1B GSN RSU1 ANGPTL3 FBLN1 ITIH4 JCHAIN RPS9 SERPINF1 CCT5 COL12A1 APOA2 PTGFRN PROC ITGAV ERP44 PSMD2 PRDX6 ECM1 PLG S100A14 PDIA3 EMILIN1 PSAT1 KRT1 RAC1 IGL CCN2 NUCB1 GREM1 LBP CCT4 EEF1A1 SERPINH1 VPS37C CPN2 WDR1 COL6A3 CCT7 HEBP1 PPIA RPL7A DYNC1I2 PGD CD46 JUP ACAT2 KRT6A SERINC3 ENO1 PSAP PCDH12 SLC44A1 CCT2 PROS1 FBN1 RALB ITGA8 DBN1 GRN TXNRD1 LASP1 PFN1 FETUB CSRP1 MYL9 CLU ALDOA CLEC3B CD9 SPP2 TTR CLEC11A RPL18 AHNAK VCP CTNNB1 NAP1L1 ARHGDIA UCHL3 AEBP1 KRT4 PRSS23 HABP2 RRAS2 CD81 RAB10 OGN RHOA FGG FGB HSPA5 HSPA1B LTBP1 CAPN2 HSPB6 ACTG1 MFGE8 SERPIND1 C7 HSP90B1 ITIH2 KNG1 MDH2 ARPC2 ANXA6 CD58 RTN4 COL1A2 APOD KRT10 ANXA1 EMILIN3 SERPINA1 MAP1B RAB5C PGAM1 RPS13 ARPC4 FAT1 HPX UCHL1 THBS1 PLXNB2 TCP1 TGFBR3 RPS6 S100A4 EHD2 ELN CAPN1 YWHAH HSPA4 AHCY COL15A1 CFI TXN MYOF RAN HSPG2 RNH1 CLTC ITIH1 SLC2A3 CD151 EIF3F ANXA4 RPL8 A2M P4HB LOX TUBA4A GPI KRT17 CD99 LAMB1 CP LTBP2 RPS4X F5 F10 CTNNA1 RPL6 EEF1G ANGPTL2 ARPC3 HTRA3 ANXA2 PNP PDLIM5 CDH13 CLIC1 EFHD2 FIS1 RPL24 TUBA1A LRG1 VWA1 SERPINA7 QSOX1 ACACA C1QA COL3A1 ANXA5 UBA1 CAT SEC13 CFB GNAI2 F13A1 GAPDH TGFBI COL6A1 MYH10 YBX1 CD109 RDX ATP1A1 LOXL4 RBP4 S100A11 POSTN PLVAP C8A ALB HSP90AB1 ARF4 LAMC1 DPYSL2 CPNE2 CALR CTRB1 TF CSN1S1 RPS26

Column: jciinsight-6-148382-s148.xlsx-Fold-Change_p-_q-value-Supplement_table_1b
Caption: Supplemental table 1
Genes (211): DDAH2 CAPN2 FLNB HBB SOD1 CCT7 ANXA7 VCAN ACTR3 COL1A1 HTRA3 PROS1 RPL8 EEF2 KRT5 C8A RHOA MAP1B ARPC2 TKT FETUB MSN MYH10 HSPD1 ITGB3 APOC2 ITGAV IQGAP1 CAPZA1 KRT24 TXNRD1 GNB1 ACTR1A F13B SPP2 PDIA6 P4HB EFHD2 KRT1 GRN CD81 APOD RPL18 PDIA3 MDH2 PSMA2 HTRA1 TCP1 CCT2 DYNC1I2 SERPINC1 C5 FSCN1 SERPIND1 KRT3 ATP1A1 EIF5A CLEC3B ITGA5 PCDH12 CAT RAC1 ACACA ANXA5 PARVA ITIH2 RAB7A RPLP2 HSPB1 DSP SLC3A2 LRP1 KRT6A CD151 CAPNS1 CTNNA1 TUBB4B CLEC11A PROC KPNB1 VTN TPM4 THY1 PDCD6 CPNE2 ANXA1 GDI2 CCT3 CALR ABCB1 LPP SEC13 C9 CORO1C SYPL1 RAB1A CTNNB1 STOM PTN CD46 EHD2 EIF3F TPM1 WARS1 VAT1 S100A4 RPSA MYL6 MYOF PSAT1 ACTN1 ATP5F1A SERPINA10 PSMA5 KRT14 SLC29A1 RAP2C CDC42 KRT10 MYO1D VNN1 GPI RSU1 IGF2R NME2 LASP1 ESYT1 TUBA4A ATP5F1B PNP AEBP1 ACTN4 CSPG4 PLAUR RRAS2 FAT1 AHSG DYNC1H1 CCT4 PLXNB2 SLC16A1 ITGA8 MYO1C IGFBP2 MYH9 F10 SHBG CALD1 C1QBP CHMP4B ATP2B4 WDR1 NACA VDAC2 TUBA1A PSMA7 ITIH3 CP MYADM RPS4X CCT5 PDLIM5 VPS37C ARHGDIA FIS1 ANXA4 YWHAZ EHD1 ILK PGAM1 TCN2 PDCD6IP KNG1 CCT6A CD109 KRT19 CCT8 RAB11A CTTN IST1 SERPINH1 CTH AHNAK RAB5C DPYSL2 CFL2 SH3BGRL3 ALCAM SLC44A1 PLS3 FERMT2 EZR YWHAG APOM GNAI2 SERPINF2 ACTG1 VCL COMP TFRC DCTN2 FLNA RTN4 GLIPR2 YWHAH LGALS1 CLU TPI1 AMBP SEMA3C C3
